Paper: PMC4327896
Gene lists read by software from the paper's tables and supplementary files (Rummagene). Names were converted to human gene symbols, whatever the organism studied; row order is not kept.

Column: v1.xml-Table_1-Gene
Genes (6): ACKR3, ADAMTS6, COL4A1, EMP2, LCN2, MUC16
